Gene lists read by software from the paper's tables and supplementary files (Rummagene). Names were converted to human gene symbols, whatever the organism studied; row order is not kept.

Genes (160): RFK, AP3S2, OTUD7A, NPRL2, PTGIS, SHQ1, PKIB, OR13F1, TPP1, LPIN3, IFI44, GRK2, TNFRSF11A, TTLL3, MAPK13, GDI1, SPTLC3, VAV3, SLC25A48, YBX1, JUNB, OR4F15, TACR2, GPR65, SLC35G1, GAPDH, CCL20, BABAM1, CXCR1, SLC18A2, NPR1, CNNM4, KCTD13, ETNK2, CSF3, E2F1, TMEM250, CHRNG, DIRAS2, DOCK2, FADD, IGLL5, SMAD1, DCLRE1B, MAD2L2, AQP5, TAB3, OR51T1, PCBD2, PLXNB1, SPHK1, ACP5, PSME2, AKAP5, VAPB, FGF10, IFT122, CALCA, UTRN, DPF3, ACVR2B, KRT38, ZFAND5, ERMARD, SRSF5, BMPR2, PTGER4, PGAP1, OR1E2, ZFAND3, RGS8, RHO, COL7A1, TNFSF14, GJA1, IRF6, CALM3, ERCC4, ZNF580, ADAM20, ADRA2C, DGKH, SOX7, PAX1, PEX7, PMP22, GPC3, LDHB, MNX1, OPA3, CEP290, MYOM3, EP300, CRHR2, DLAT, NSD3, TARS2, RACK1, APOH, TERF2IP, RPGR, NRG3, SYN2, NHERF1, UBE2M, IFNA7, P2RX7, ETV6, NTRK2, GJB2, SOS1, ZMYM4, HEY1, ENPP1, LMX1A, EDN1, AWAT2, CYP3A4, ADA, COLQ, NMNAT3, FNBP1L, TBC1D10C, PHGDH, PTPRO, SPRY2, MEF2C, VPS41, MAP2K1, LRBA, SCFD1, MMP2, RNH1, MGAM, MX1, AKT2, TAX1BP3, RP1L1, C8orf44-SGK3, NUDT3, HRAS, PTGFR, SLITRK1, SLC67A1, GCG, RAD9A, HOMER1, RPL13A, ZC4H2, TRPM1, KIF2C, FLRT3, MYLIP, THOC6, CAMK2A, DDIAS, DST, TMEM161A, ASB1, ARHGDIG
Column: pone.0200003.s006.txt--Unnamed_866

Genes (163): MGST3, NR2F2, APIP, ITGA4, GRIN2B, SERPINA2, PTGER4, FBXO10, MTFP1, SMAD6, TAP1, HMGCLL1, ARL2, TERF1, PIM2, DIS3L2, MTHFD1, ETFB, LHFPL5, HSPA9, RBCK1, IAPP, PTCH1, GNAT2, DAB2IP, PEBP1, RDH13, RAPGEF2, MICALL1, PSTPIP1, AHCY, EVPLL, FYN, IFNGR1, DRAP1, ACTR1B, MAPK11, CEP120, MYRIP, JCHAIN, JAK2, TLR9, ODAD3, SOX4, FADD, H1-8, SUPT3H, MEGF10, GUCY1A2, LYN, CITED4, AURKC, ITGA1, ESRRA, JUND, CD2AP, KRTAP19-1, LRRK2, UTRN, ADRM1, TARS2, CAPRIN2, SPAG5, NPC1L1, ZNF385A, GPR101, OR9I1, ZNF488, PRUNE2, RGS20, CRIP1, OPRK1, IL18R1, AMIGO1, KLHDC8A, NDUFA8, TFAP2B, KCNS2, PPP1R9A, RAB11FIP3, HMBS, SLCO1B1, FCER1A, ARL1, CDKL2, TRPM6, ANAPC4, NOTCH4, SLC26A8, NELFE, ARRB1, AVP, ACVRL1, B3GALT6, ONECUT1, PSMC6, NVL, THBS1, CHGA, DISP3, PAN3, STX12, RPS26, ANK3, CACNA1A, OXT, ZDHHC1, MAN2A1, RHBDD1, NR5A1, SMAD7, TFR2, HDAC6, CENPW, ADGRF1, DST, RPL6, NUS1, PLSCR1, GTF2H1, SEC23IP, PHF12, STX1A, TNKS2, BLOC1S3, SULF1, KRT1, OR1G1, SLC25A10, CRH, AGO3, CACNG1, SLC6A14, YAP1, PDE9A, CUX2, TSG101, SLC17A8, ADGRB1, MTERF1, PEX3, ZNF546, ZMYM2, TLR6, THRA, AGPAT5, ACSM3, XDH, F7, FGB, AVPR2, PKD2, MECP2, MTHFD2, RAB8B, GHSR, ARPC1B, YES1, FLRT1, TET1, BLOC1S4, COX11, MLST8
Column: pone.0200003.s006.txt--Unnamed_867

Genes (163): DLG3, KCNK18, OR52D1, IL6R, RASA4B, USP13, TERT, BRAT1, NANOS1, POR, LNPK, COX5A, MRPL12, EFNA3, RUNX2, RAB3C, ARHGAP26, PAK2, NOL3, PPP1R15A, DGKI, RIPPLY1, HMGA2, NOX4, FBXO21, SERPINA3, ADAM18, CDC14B, SUPT16H, SLC38A9, TBC1D24, TUSC3, GGTLC3, FOXO1, GRK5, OR1S2, IKBKG, TAS2R39, VWC2, NCOA2, KNG1, ANKK1, USP9X, UTS2, CRH, SLC27A3, ZNF711, ATP1B3, CASQ1, HTR2B, MAP2K5, CSF1R, ANKRD28, P2RX4, RAB3A, HADHA, ADCY9, ZNF385A, PLAT, ADCYAP1, IKBKB, CALY, CACNG7, TAS2R38, ABCC8, YWHAG, C2CD3, HK2, LRSAM1, PRMT1, ADCY3, TLR4, KIFAP3, FFAR4, CSNK1D, RASSF9, MED31, SYT17, HDAC5, KCNG1, CD79B, TFAP2A, SLC4A4, AANAT, TET1, SPX, LHX2, KRT31, RSKR, OR3A3, NF2, TOR1AIP2, CETN3, FARP2, FLOT1, RAB17, YES1, FPGS, CIB2, SFRP5, SLC1A3, GRM2, HLA-DQA1, STUB1, DMRT1, NRG1, CDK3, PLA2G4A, CNR2, LARP4, MOV10L1, GABRB3, HDAC9, XPOT, FBP1, HMGB2, CDKN1A, SULT2A1, LPL, GET1, PPP1R13B, USH1G, PARN, FAM3D, TCP10L, TGFA, NRP1, AGXT, CACNB4, TNFAIP3, SLC52A3, SBK2, MCM3AP, AIM2, C1QL4, COG2, DCAF12, RNF168, APP, ATP2B4, PRKN, PLXNB1, DNM2, ALS2, INS, CD96, SSB, PHIP, ITGB5, CTTNBP2, C1GALT1, SLC9A6, FOXF1, GPC3, ABRAXAS2, MTERF4, FBXW11, AKAP6, SGK2, CHST5, IL18, F5, UQCRHL
Column: pone.0200003.s006.txt--Unnamed_868

Genes (161): MEN1, SATB2, SNAP23, TOB1, PRL, PCYOX1L, TNKS, SLC1A2, AMOT, KBTBD8, ZDHHC15, EN1, RC3H1, MAP2K5, CARD10, TBC1D2B, EIF5AL1, PIK3C3, HOXB9, KIF18A, SH3RF1, TBC1D13, MAP3K1, DGCR2, EDAR, NOTCH1, MBOAT2, RELA, PRKAR1A, OR2AE1, SSTR4, RABGEF1, BECN2, UBA6, PADI2, CACNA1H, DGKB, POP1, OR6B3, BRAF, MUSK, CD27, OR56B4, UBE2G2, MSH2, TRPC3, GOSR2, SEZ6L, TPT1, MEP1B, MUC1, SLC16A1, RAB27B, KPNA6, CLSTN2, MAX, LGALS9, COX6B1, RPS3, TGFB2, EOMES, RNF180, TRAF2, GNAT3, CDK5, SOCS7, TET3, NUDT21, AKAP8L, ZFAT, FBLN1, IFT81, TERT, ADAM8, ARHGAP44, H2AC25, SOX9, IGBP1, PYGO2, FYN, MAP3K5, GRIN2B, DYNC2H1, OXER1, RIN1, ENC1, TIMM8B, OBSCN, NKX6-1, PIN1, PRPS2, HLA-DRB1, TFEB, CX3CR1, GNAT2, TEK, TOMM20L, PIANP, GSX1, GNG8, FGF1, SLC35E1, CSF3R, POGLUT3, CABP1, CSF1R, ATG12, GHRL, UCP3, PKMYT1, ATIC, SMAD7, CNR1, TSPAN8, PDPK1, PAFAH1B1, GNRH1, PIK3IP1, RRAGB, CEP76, RANBP9, CBL, GRIA3, LOXL3, CLOCK, PSEN2, PTGDS, SLC17A6, RAB5A, NT5C1A, PRPF18, CRKL, NAIP, TOR1A, COL5A3, AP2M1, PTGES, ABCD4, FERMT3, CREB3L1, MLLT11, CHD6, ASS1, PSEN1, GHR, GPR149, TADA2B, GPR153, HJV, VCP, OTX2, ITK, EZR, BRINP3, CALCRL, PSMB3, PCSK4, SCN3B, CITED4, RB1, RASA1
Column: pone.0200003.s006.txt--Unnamed_869

Genes (160): FOXK2, PRDM9, CTSZ, AGR2, SLC34A1, NDC1, HSP90B1, CHD8, RAB25, ETFA, VAV2, GCDH, OR6C76, CBL, ADGRL2, SMC3, WFDC1, LRP6, SIX4, PLXNB1, NDRG2, CDKN2B, DDX47, MTM1, NEDD4L, CCSAP, CLDN6, HTR2A, TNFRSF10A, IDO1, TRAP1, PTK2, SUPT16H, TLN1, CHRNA7, RABGAP1L, KDELR2, CNKSR3, NPC1, UBE2I, NKX6-2, IST1, TSPYL2, RPL11, RFTN2, HDAC10, NMI, OR6K2, BRK1, DNAH6, UBXN1, CASP8, CAV1, BRS3, PPBP, GPR37L1, ITCH, ATP5F1B, COA6, KNTC1, DGKD, CD3D, JAK1, GUCY2F, ADCY9, SMPDL3B, RORC, OR5B3, UCP3, ADCY5, RNF141, H2BC1, IL16, ALS2, EHHADH, SERINC5, AVPR1A, SYT3, ZNF212, PDCL2, KPNA2, ADAM9, HSP90AA1, QRFPR, KCNJ9, MTHFD2L, OR4E1, TNFRSF8, ERBB2, PRKD2, DYNC1H1, CAPN3, ALDH8A1, ARIH2, FLOT2, APH1A, RRAS, MAEL, TNRC18, RAE1, TAL1, HACD3, MAP3K4, TOPORS, WASL, MOSPD1, TSSK1B, CALHM5, ASIC1, HSPA6, DOC2B, NF2, MCL1, SLC6A4, PRPS1L1, PDGFRB, FGF10, TEK, SPSB4, ATP2A3, NTHL1, ATP2C1, PGLYRP1, TOMM70, PYCARD, KRTAP19-6, KLF2, SMARCA4, UMODL1, IL17F, CCN2, SPIN2B, SYCE2, CTNNAL1, CXCL2, VPS37A, FGB, TGFBR2, SCG2, BMP4, TCTN2, NFIC, OR14I1, CAV3, ZFYVE27, NFE2L2, NFKB2, SLC25A17, WRN, SCNN1B, KRT83, KIT, RUVBL2, RFC1, PLCG1, NPPB, EXTL1, SUCLG1, SRPK3, TRAPPC12
Column: pone.0200003.s006.txt--Unnamed_870

Genes (162): MRRF, SLC22A12, PSMC1, APOBEC3C, CDH15, AP1B1, OTULIN, CLDN4, PIAS1, H4C11, FOXA1, EIF4A2, NLGN3, GLRX3, PTPN13, UVRAG, GPX1, MLC1, ITGA2, PFKFB2, ZDHHC8, TCF4, IL2, ARPC2, HERC2, HTRA1, LIMA1, SEC24B, COL21A1, RAC3, RAPGEF2, CREB1, CCNG1, ISL2, FERMT3, ARHGAP25, SMPDL3B, POGLUT1, HORMAD1, ANXA3, FLT3LG, GDI1, CFAP54, CCL2, LTB4R, PTGS2, KCNS1, AZGP1, SYNDIG1, KCNU1, CEP290, MTA1, HDAC8, GSTP1, PTAFR, DST, ARG1, ETV6, NAPA, ETNPPL, NGEF, MAP4K2, VCAM1, NUP153, INPP5E, CTNNB1, ARHGAP4, PRKAG3, CD3E, KLHL25, CTSO, FGF9, APOBEC4, CEMIP, SLC30A5, ADGRE3, FGFR4, CHST13, TNFRSF13C, JAK2, IL1B, TP53, NME6, OSR1, TNMD, PDCD10, F11R, ATP1A2, RENBP, RFK, SPIRE1, SRGAP2C, CCNE1, POPDC1, SPIRE2, SCG5, HAP1, HYDIN, GRM8, TRIM9, CSF2RA, YBX3, MED17, LHX4, DNAH9, NKX3-1, GJB2, CAMK1D, SOX7, MCF2, KCNE1, UPB1, RHOB, CD36, MYC, CREBBP, SREBF2, KLK3, GDF1, PRKCA, CAMK4, CLYBL, NR0B2, TULP2, INPP4B, NAGA, NPC2, NRG1, GATAD2B, ZNF703, ESRRB, FCRL2, EEF2K, OR2T6, MAPK3, SEC22A, CD44, CRMP1, SHANK1, CSNK1G1, CLEC7A, OAS2, OR52M1, MRPS14, TWF1, PGAP1, SOX11, PPP1R1A, PPP1R1B, IKZF3, POGZ, MMD2, CLIP3, RIC1, GLUD1, AIDA, PAK3, ZHX3, ZC3HAV1, PNPT1, MRPL30, STK3
Column: pone.0200003.s006.txt--Unnamed_871

Genes (161): BRDT, PROK1, CHRM1, PHF23, CD3G, KLHL21, NGEF, SOX9, INS, PPP5C, PPARGC1B, GFRA3, CDK6, KCNJ3, CDKN2D, KIF15, CILK1, SCX, SCN1B, SUGP1, WFDC3, RPL5, TWF2, NOS2, IFT57, STT3A, CTH, LRP5, PTPRA, MYH4, EPHX2, SIX4, ALKBH1, SHANK3, CTBS, TRADD, TRMT1L, DAZL, GPR31, FANCD2, FGF6, SELENOS, AP2M1, ARHGAP8, SLC6A5, FGF2, IGF2, MBD1, OR4F29, RAP1GAP2, CLIC2, GUCY2D, RPS19, PTGDS, NPR1, FGF16, NAMPT, BAZ1A, TRPV4, MOCS1, CHST7, CDC45, KLF10, TTK, MERTK, FGFR1, ADGRL3, LAMA5, PAQR8, DUSP10, ANO7, UBE2B, RTN4R, MAP3K9, FRK, PRKAR2B, CTSH, CTSV, TYRO3, HAUS4, MTCL1, CCSER2, JUN, C8B, SORL1, SAP30, QTRT2, TAF8, MPZ, MSTN, TFRC, ACE, WRAP53, NDN, PLD6, MAPK9, INPP5K, SLC25A4, CA9, CD4, ETNPPL, OR10G9, TSPOAP1, PIK3R1, GRIK2, MNS1, NEFM, TSG101, SRGAP2, CHRNG, SSTR5, APOBR, TBC1D24, RPGRIP1L, IL10RB, RPL26, NUP107, TGFB2, ABCB9, GLUD1, ECE2, DLX5, CCN2, UGT3A2, STX17, SERPINB2, RAB40A, AWAT1, PTTG1, PSEN2, ZNF789, UBE2N, SNAP29, KDM2B, KCNC2, STK24, OR5C1, SLC45A3, PLA2G4A, ATP8B2, DUSP5, MYDGF, PTK2B, RNF8, LILRB1, SRP9, GATM, TDRKH, GPX1, SCGN, ST6GALNAC2, MRPS28, NOS1, CYP4V2, SRGAP2C, TCF15, TIMM17B, FUT7, MEF2C, MAP2K1, MAP3K19
Column: pone.0200003.s006.txt--Unnamed_872

Genes (161): MIA3, SLC29A1, PRKCZ, RAB28, RANBP1, SERINC1, SKA1, DDB2, PLEKHG5, CD86, RAD51, SPEF1, MCHR2, RPS6KB1, NR0B1, SHROOM3, CEP57, MARCO, SPX, TP73, CDK19, RAB27A, MKKS, TTC23L, MMP10, HSF1, THOC2, LANCL2, GPR50, DAB2, MARCKS, IFT80, GOLT1B, CD59, RGS1, FNTA, UQCRC1, MAP3K2, SKIL, GRB2, TNFRSF21, COMP, AP2A1, DMTN, CNR1, TRIM21, TBC1D8B, SMG6, PCF11, HSPB1, HEXB, SLC9A6, IL17A, SLC46A1, RNF168, POMC, PPP1R9B, PSEN1, PPP4R2, TOPORS, LCAT, COL3A1, AIF1, SYNJ2BP, GK, SOX6, NIPBL, DNMT1, CYP2C19, PSMC3, EIF2S1, CDK12, PYGL, RBL1, DST, DTL, HID1, HEY1, ACKR3, PIK3AP1, HERPUD1, COL1A1, SLC25A33, EPHA5, CTLA4, ARHGEF7, BRAF, CD40, BPNT1, PINK1, HORMAD1, KDSR, LGALS1, NKX2-5, RAP2A, OR4C16, GAP43, PTPN5, SPOCK2, CD9, MAPKAPK5, OLR1, PKM, BASP1, DEFA1B, CNPPD1, LMX1B, FFAR4, ATP6V0A1, WFIKKN1, OTUD5, FABP3, KIR3DL2, TMEM225, HTR1A, LDB3, PIK3R1, PBX2, DCT, BCL11B, NMUR1, SYNE1, ARHGEF3, KPNA5, SLC25A4, NPPA, CDC42EP5, SUPT6H, BBS10, NME8, PHF8, YY1, HAUS7, KCTD12, PCYOX1L, CROT, SDC4, GJA1, KIF13B, TP53, CD44, CD247, PPARG, OR10G7, HSP90B1, DICER1, ANO6, CPA6, ANAPC10, KDM5A, HDAC1, TCF3, SLC14A2, B4GALT2, COX6C, DNAJC21, SERINC3, RASGEF1A, NPHP1, CHRNB3, NEK2
Column: pone.0200003.s006.txt--Unnamed_873

Genes (158): UGT2A1, ST14, ZP3, ATG5, SMPX, CCL11, RPS16, INTS13, HDAC5, FSHR, NR5A1, SPN, USP14, PFKFB3, CTSS, HEYL, ITIH4, ADPRH, CARD10, IDS, C3, ADCY10, AGPAT3, ATP6V1B1, NDUFA12, PCID2, TMEM163, CCDC39, DNAJA3, ADA, CCNB1IP1, ADAM30, IDE, FOXM1, FBLN1, GRM6, FOXL2, SHMT2, TWF1, FRS2, INO80, DSG4, DMTN, IFIT2, EPB41L3, NCK1, ANGPTL3, MBNL3, MOXD1, DVL1, NOX1, DCPS, MT1G, GPR68, F3, SLC9A9, BCAT2, UCP2, HINFP, PRKAG3, MFF, DCN, PHB1, NTRK1, SCRIB, CASR, APOL2, OR8G3, TRPM8, KATNB1, OPLAH, PCSK1, FGF2, BAIAP2, RPGR, BBOX1, FGF23, TARS3, PPP1R14B, CHST8, TRAPPC2, DUSP26, DUSP5, HOXD1, KIF17, OR2F1, PYDC1, TGFB1, PIK3CD, NPR2, B2M, UFSP1, UCP1, TTLL7, RELT, AP4M1, HMGB2, KIDINS220, PDCL, ALDH8A1, LEF1, TERF2, PODNL1, OTUB1, CACNA1C, UBR2, EHMT1, VAC14, DIRAS2, PTN, RUBCN, TUBA3E, MCHR1, NPY2R, HPS6, LHX1, RAB6A, IQGAP1, HTR3E, SCN7A, SEMA3B, AZU1, OR51E2, ATP6V0E2, COL17A1, ERI1, HCK, PIEZO1, CYP27B1, CD4, UBN1, IL23A, BCL2L2, MYCN, AURKA, DHX36, MYO6, CNGA3, ETFA, TEAD4, TOR1A, TNFRSF6B, KLHL17, STIM2, TUBGCP4, ITGB1, TNFRSF1B, AJUBA, PEX19, POLR2E, SLC2A3, TMEM161A, DOK6, CEBPD, DACT1, COL5A1, WNT11, KANK1
Column: pone.0200003.s006.txt--Unnamed_874

Genes (157): IMPA1, APC2, UROS, RAB2A, RAB3GAP2, OPN1MW2, TRIM24, ADGRB3, PTGER3, SLC11A2, NABP2, USP7, HNRNPA0, VPS16, MYH3, PDK3, MTM1, MUC13, PITX3, TMC6, PKP2, ILK, SIAH3, SIK1, H1-10, JMJD6, STAT3, RRAGC, KMO, CAB39, ID4, NOX1, GATAD1, POLR2K, CSNK1G1, DDX25, HOXD1, TRIAP1, CELSR1, TFDP2, PSMD14, NUP62, CCAR2, VAMP1, DDX39B, DPY19L2, ATP6V1G1, PAQR5, AKT2, NRG4, CSNK1E, F2RL3, CHST3, MAP1LC3B, PLA2G2C, PRPF38A, TFR2, HLA-DMA, RPS15A, TIMM17A, KISS1R, FGF17, ASH1L, OGDH, NLGN1, RICTOR, ABI1, PPP1CC, F2R, MACROH2A2, EPPIN, ADRA1A, GABRB3, UGT8, KCNA7, CABP4, LIN28A, NCK2, MAP1B, LPIN1, GTF2F2, MED1, KLHL24, LEFTY1, INTU, TNF, PFKL, GDF7, HNRNPK, ERBB4, CDH15, HLA-A, MSH2, SLC6A14, NFE2L2, CHRNE, TCF3, TMPRSS11B, CYLD, ID1, SEC61B, CCNL2, TRAF3IP2, SLC25A24, TRPM3, LPA, ARFGAP1, UBE2A, PML, PLCE1, NDST3, CSPG4, DNAJA3, CAT, SLIT3, TMED2, JSRP1, RING1, GRIK4, ACRBP, SPSB4, MAP3K19, KCNIP1, FAS, IGSF9B, APOE, RNF139, PRMT7, HRH4, FGF18, ACSL4, PAK1, ZNF165, ADIRF, ATP6V1A, TSC2, KIAA0586, RRAGA, CNIH4, MMP9, MIF, VGLL2, UBE2D3, ADGRL1, GUCY1A1, YWHAH, RNPEP, H2AZ2, BECN1, GLDC, ROBO1, PRKAG2, HIPK2, IL7, MAPK9, PCYT1B, DAXX
Column: pone.0200003.s006.txt--Unnamed_875

Genes (158): NLGN4Y, HIF1A, RAB33B, PPBP, CHRNA2, FLOT2, BMP7, ANKRD6, TNFRSF13C, BECN1, UBE2L6, MYBPC3, SYNJ2BP, ACSL5, SUPT4H1, CACNA1B, IFNAR2, ILF2, AP3S1, HES6, DRD4, SLC25A31, RARA, BUD23, ANG, EZR, ADGRE1, CRKL, KCNA6, CHRM5, CCNE1, DEAF1, SCP2, DCC, NPY2R, CRYBB2, GUCY2F, DVL1, CASP3, CD34, TOB1, GPD1, OCRL, DNAJA1, TAOK2, SLC44A5, FGFRL1, TBC1D5, PTGIS, DDIT4, IFI16, JAK2, VASP, MNS1, TADA2A, PLCD1, AKAP5, BCL2, HOXB6, ECM1, TMEM109, VAMP4, HMGCL, PNPT1, CD40LG, FCGR3B, PLK1, SLC26A11, MSL2, VPS16, POU3F2, TTLL6, MAF1, CCL17, TCP1, ITLN1, CYB5R5, CCR9, MRRF, PCYT1A, IGF1, PIP, KSR1, KCNJ11, ADM, MKLN1, SEMA4C, LUM, BCL2L13, RNPEPL1, PRELID1, SPRR1A, GLI2, WNT5A, MAP1LC3A, ENC1, ROMO1, MICALL2, OR8I2, SERPINA12, OCLN, PIK3CB, SLC30A2, ETV1, NEFL, VPS41, FZD9, RPGR, PRKCE, POLR2K, RCVRN, TP63, NDN, ZDHHC11, CDC20, UBC, OR5J2, MRPS34, GLUL, EXOC7, GGTLC3, BAD, SIRT1, LGALS3, NCBP1, PSMB3, PPP2CA, CRHBP, CNOT7, FZD8, DHCR24, RDH16, SUGT1, CNGB1, OSM, CMA1, MAPKAPK2, ANGPTL3, PTK2B, COL6A6, NCOR2, SUCLA2, SPTBN4, TBC1D20, CADM1, ADGRE3, TIMP1, MTHFD2, ARFIP1, FGF21, USP50, CDK20, TAS2R31, TCN1, CPNE3, PCYOX1, TUBA3C, APLP2
Column: pone.0200003.s006.txt--Unnamed_876

Genes (156): CARMIL2, GAS6, IL6, PRKD1, MYO9B, RNF181, SAP30, HPS6, CXCL8, CRYBB2, ARHGEF5, MRPL40, PTEN, AGT, MRPL34, POR, RAD51D, PRKAG1, TLR9, F2, VIP, ZMIZ1, ARPC4, TNFRSF9, CCL1, WNT6, C4BPA, FGFR2, SRPK2, BAG3, ZPR1, ADGRA2, HMGA1, ABCC2, AKT1, CD4, GPR139, PANX1, CLTB, SLC35B1, LEPROT, CALR, ACTA2, PLEKHG4, SLC25A18, SEMG1, ATP1B1, SDCBP2, IL36R, CCL2, F5, MCF2L, CD8A, ZNF480, RYR3, WLS, FARSA, CLIC2, GPR65, DNM2, MRPL2, OR2B8, NAMPT, ADIPOR1, GIT1, WDR75, SLCO1C1, UQCRFS1, UGT1A7, OPHN1, ANAPC2, GC, USP15, VPS45, PLK2, NME1, YWHAE, TMPRSS5, JMY, IMPA1, NKX2-2, CUL5, RASA1, OR4F29, PROK2, STXBP5, KIF5B, IL13RA2, LYN, IL1A, ADCY9, CHST15, CABP1, CLOCK, AP2A2, ID4, TRAF6, CDHR2, FOXJ1, SLC1A4, ARHGEF18, CRAT, IKBKG, ABCA1, ZNF668, PTGR2, ADRB1, NOS1, ENPP2, CLPS, PLA2G5, PROM2, CIMAP3, TRIP4, TPO, PTAFR, GDNF, HSD11B2, SMC1A, GPC4, CHRNB2, CXCR2, SOCS5, RTN4, HRH3, AQP6, SGK2, HMGB1, TXNRD1, AGBL4, POLR3A, PRKCZ, HSPA8, NQO1, GGTLC3, ENDOG, KIT, RAB3GAP1, FHL2, PLAG1, POLR3C, MCRS1, GLG1, CNGB1, SRC, MAPT, DTWD2, PXT1, ERN1, FBRSL1, CSF2RA, GLS, TRAPPC2L, H3C3, HCFC1, DDX54
Column: pone.0200003.s006.txt--Unnamed_877

Genes (157): H4C9, GDF3, DAB2, RAD50, PADI6, SEC24B, ACSBG1, SPAG17, GTSE1, PTPN6, NSF, AEBP1, CREB1, CAMK2D, RNF7, RPS16, DENND5A, KIF3A, EPHB4, OR5P2, RRP36, FSTL3, GCC2, MXD4, CFL1, MYOG, TENM4, GAS1, DCX, DMRTC2, TMED2, NRP2, ANK3, OR5D18, KIF14, PSMB4, CEP43, MAP2K5, PRDX4, GALR3, AMBP, VLDLR, HCLS1, PTPRA, ITGB1BP1, CNGA2, IRF7, EPS15, NEK4, IFT46, OR4C13, ANKLE2, BLOC1S5, TGFBR2, RNF41, GCLC, XRCC5, UXS1, RNF212, BMPR1A, ATF2, PTGIS, DMTN, ITGB2, DENR, CHD7, ATP5IF1, HNRNPH1, ZMAT5, MORC2, EXOC8, PHKA2, RSF1, OS9, MRPS27, CATSPERD, TRPM7, CHTOP, ITCH, CRNKL1, RAPGEF3, L1CAM, SHC1, DLG4, SRC, UMOD, CDY1, CCDC8, HLA-DQA1, TCF7L2, SOCS2, DDX18, CAPN11, OR10D3, IZUMO1, BECN2, GPR22, CATSPER3, TBX20, CNOT6, CDC42EP3, TRIM25, ATP6V1A, C5orf63, GPIHBP1, EGF, RIGI, STEAP1, TESC, TICRR, MIF, FZD2, TSPAN10, PLPP7, CSF3R, CLTC, TCAP, NEU1, IL6, SLC25A37, C1QTNF2, CD14, RPS3, OPRM1, RARB, NACC2, COX8A, GIGYF2, ECE1, KCNAB2, RPLP1, ETV2, FZD7, SYN3, ARHGAP30, PNLIP, RASGRP3, ETNK2, NUP62, HTRA4, CREBRF, EXOC1, JPH2, TPT1, RPS6KA5, BGLAP, P2RY13, ERCC6, ESYT2, CAV1, LIAS, GBA1, UGT2B4, CLN3, OR6Q1, LCT, TLR7
Column: pone.0200003.s006.txt--Unnamed_878

Genes (158): CPS1, SF3A2, DNLZ, MYF6, PLOD2, PIGA, EFNB3, SLC6A3, OR51B5, CNOT1, ARHGAP24, EHHADH, TFPI2, ZFPM1, MAP2K1, MINK1, AARS2, ABCC6, VPS41, SRPX, MNAT1, ZNF398, B4GALT1, PIK3R3, RGPD8, ELL, INPP5F, SLC25A43, CNNM3, INSR, ASB16, DOCK5, CARS1, COL2A1, P2RX4, SAE1, OR5A1, GDF1, SYT12, ARF1, NOX1, SOD2, TRPV2, B3GNT2, WNT8A, PLK4, NABP1, MDM2, RALGPS2, UBIAD1, RPL3, OR51M1, TRIM23, CEP43, FHOD1, ATXN3, DYNC1I2, GH1, ANGPTL4, CALD1, GMFB, TIAL1, NFS1, UBAP2L, FAS, CDK9, BIRC3, SEMA4A, HSPA1A, LTBP2, ECRG4, MCIDAS, SORD, PGAM1, CNMD, RYK, AICDA, ATCAY, CYP26B1, SLC19A2, TXLNG, CALHM4, CRY1, MIOS, ZNF304, ARL3, FGF2, HES5, CACNG7, ROCK1, EIF2AK2, GTSE1, PFKFB2, OR6P1, GPAT4, SOX4, SLC7A10, AK2, PRPF19, ECM1, BAG4, IL32, HNRNPLL, DNAJA3, LCP2, ZSCAN4, MASP1, NR5A1, CAB39, LBR, RBM26, CNOT9, FPR3, SDIM1, INTS12, TACR1, SNRPB, CATSPER3, BACH2, GEN1, HP, GNAL, TNFRSF18, SKIL, MYT1, RAB9A, EVL, DCLK2, TGFBR1, MAPKAPK3, CDK1, PPA1, CREB1, LGALS7B, BET1, TBK1, ANXA7, ARHGEF37, TRIL, CDC7, UBE2G1, TEX11, SPAG11B, RESP18, CSNK1E, PSMD13, NAXD, FBXW11, CCL23, PIK3CB, PPARD, HRH1, SCN1A, ZMYM6, BRSK2, GNRH1, PYDC2, TBC1D12
Column: pone.0200003.s006.txt--Unnamed_879

Genes (157): LURAP1, KAT2B, SPINK2, DYRK1A, ADORA1, ABCC2, FITM2, SLC17A2, SYCE1, REL, RTN4RL1, ZNF384, OR2L2, XCR1, AGPAT5, DNM1L, ACTBL2, GORASP1, ZNF675, MST1R, OR4Q3, TRPV4, PARD3, SMURF1, LONRF3, VEGFA, MAP2K5, FBXO2, CCL2, RPS6KA1, ERO1A, CCL23, PRKAR1B, JTB, ARG1, P2RX7, SSBP3, SIGMAR1, DNAAF2, PLCG2, AGMO, CLEC9A, A4GALT, CIB1, ZBTB1, ZFP36L2, SERPINH1, BBS5, TRIM13, RALGPS1, S1PR2, UFL1, PRELID3A, CYP2W1, CTNNA3, HPS6, FIGLA, C8A, CRH, CIMAP3, USP15, ALK, ANGPTL4, CKMT2, DDIT3, ZHX2, ZNFX1, LAMTOR4, LDHC, ATP7A, PPARD, NLRP2, BCL6B, SLC30A3, PSMB8, ROPN1B, CD8B, IL23R, HMGB1, NEURL1, STK3, INCA1, TLE2, DGKE, CDK18, CHST3, GOPC, CNGA1, GRHL3, CYP4A11, PTGER4, ALOX5, FLT1, POLR2F, TICRR, SIRT2, ANO3, COL1A1, CDC73, SETX, IL24, CHRFAM7A, TAS2R38, ARNT2, PLA2G10, KLF10, TIMM17A, HES5, ZFP36L1, HID1, PHLPP1, DERL1, ERI2, ORAI1, ITIH5, SPATA31A3, SH3KBP1, GNB3, ACAD9, OCSTAMP, GNAT3, TRIM25, SHPRH, FUT8, RAD23A, MYO7A, HMGN4, CLTC, LTA, PIGU, GMPR2, DPP10, TNFRSF25, BTN3A3, ALDH18A1, KCNN4, RAP2C, SPDYE5, SOCS2, COG3, IFNAR1, RPTOR, EIF2S1, XPR1, CYLD, DYNLT1, OGA, TNFAIP8, GTPBP2, CDC42EP1, RAMP1, DOCK2, HRH1, INPP5K, ITGB1, AK7, CPLANE2
Column: pone.0200003.s006.txt--Unnamed_880

Genes (156): ACOT13, FOXO4, SFSWAP, CYP26B1, TH, PGLYRP1, NR1H2, FOXA1, AHR, DCDC2, NDUFA1, DRD1, GTF2A1, CD36, MAPKAPK2, DAB1, BMP4, SSTR2, SHANK3, DIRAS1, HSPA5, PRXL2B, HOXB5, HSPE1, RAB40A, TAP2, ITK, SIPA1L1, HOXD10, NUDC, CHD4, GIPC1, ADRB2, EYA1, NLRP1, CYB5R4, WARS2, MBOAT4, SYN2, WAC, S100A12, MUC20, SCARA5, FGFR3, TSPAN1, ACSL4, FZR1, CYBB, DRAXIN, HPS1, PROS1, APOF, HGS, ITPKA, NEIL1, DAPK2, CHMP1A, TCIRG1, PON1, OR14I1, SH3GLB1, RAC1, LRRC4, MSX1, APOL2, TNRC6A, RAB11FIP2, TP73, TRDN, NR4A1, KIFC1, RND2, RFC5, TSGA13, TAL1, TCF7L2, MEP1B, CHORDC1, ADH7, COX7C, DBF4B, PAX4, USP34, EP300, AKR1C2, GJA3, PRKRA, WNT9A, TEX15, PLAC8, NTRK1, DLX5, NONO, OR2H1, FABP12, ATF7, RPN1, OAZ2, PTPRF, ABCC3, AKAP9, RELT, TRPM7, SNAP29, COX17, GRAP2, CITED1, POLR2A, CLASP2, HSPH1, TLR6, PRAMEF25, ADRA2C, HSP90B1, PDZD7, SLC23A2, BCAN, PGM3, C5AR1, IFT74, LARS2, TRPV4, STRN4, IL6, DGKD, SIRT2, DERL1, NREP, NUP214, TMEM115, NCBP3, SEC16B, PDE3B, FDXR, GRM1, ESR1, RPGR, SLC4A10, PPARA, CBLN1, TRPC7, DYDC1, SLC10A3, FOXH1, PTPRM, MST1, KRABD1, LIPA, GIP, CYTH2, PCDHGC5, CLTA, UBE2J1, SOCS5, FOXP3, ST3GAL6
Column: pone.0200003.s006.txt--Unnamed_881

Genes (152): THPO, DGAT1, GTF2H5, UNC5C, OR4D11, EPHA2, DGAT2, BMPR1A, PTPN13, RUSC1, HSPA2, GPC5, EFNA5, JAK2, MOV10, IL17RD, RHOXF1, IFNAR2, NPR2, HTRA2, EN2, PAK6, LAMC3, SQSTM1, TK1, SLC47A1, RHOA, ITGB7, FIGN, CD14, TXNIP, PIK3R1, ADAM8, GRIA3, TTC8, IRAK2, LAMTOR3, PSMF1, MEIS3, RBM38, BGLAP, STUB1, NUDT21, PRKAG2, ATP6V0D1, CLEC1A, PAX7, OR1D2, PPP1R10, FAM9B, NOTCH3, RAP1GAP, ALDH18A1, VARS2, FZD8, TNFRSF11A, TOMM7, HPRT1, GFPT1, METRNL, KCNIP2, ANGPTL3, SLC12A5, ARID3A, CSPG5, S100A12, HOXA5, HDAC4, ITGAX, EDEM2, CNGB1, MLXIP, HEYL, TOM1L1, RANGRF, IL31RA, CTSB, CLK4, TMX3, PIPOX, MARCKS, GUCY2D, PARM1, CLSTN1, CD44, MEX3D, SYT8, HIF3A, TRAPPC2L, PDC, COX6C, DCLRE1A, HDAC2, PUS7, INPPL1, PSEN1, AGL, TBC1D3C, DDX27, ITPR1, P2RX4, PMPCB, ELMO1, GNG2, CTSW, TMEM100, PRKCZ, LPAR3, BIN1, TNXB, NR1D1, BAD, TMOD2, RACGAP1, UGDH, SIN3A, LPGAT1, SMC5, PALS1, PTER, FARP1, LDLR, CCDC28B, OR10H5, MDH2, HMGN1, ALDH9A1, TRAK2, TOB1, RAPGEF2, OR14A2, ZNF195, GRM4, MAML1, PDE8B, CUL4B, NPNT, CTNS, STAR, PGAP3, DPYSL5, HES1, HCAR2, CD8B, RGS8, VASP, ACAD8, CLGN, PCCB, DYNC2H1, TFF1, NOXO1
Column: pone.0200003.s006.txt--Unnamed_882

Genes (152): DUS1L, LARS2, SELENON, DRC9, OR6S1, DSCAM, BCL6, DENND1A, IFT80, RGS4, PPM1F, FGB, RNF170, FOXO3, RPS6KA4, TSPAN32, UBR1, MDH2, GLI1, CNGA4, RGS16, PDZD7, COX20, PPARG, TBX1, IL12A, CCNE2, RPS14, IL7, HMGA1, HK1, WNT3A, TNNI3, PFAS, P2RX2, FOLR1, COX5B, ZNF727, RASGRP1, MEOX1, PCDH9, DDAH1, SCN1B, TNFRSF12A, LAMTOR2, TBC1D3H, CRIPT, HMOX1, YWHAB, GAL, ATP5MC3, SULT1A3, H2AC18, ATM, MYCBP, MAD2L1, CCL24, EEF1A1, RUVBL1, RARS1, COL1A1, FBXO45, ARHGAP44, MET, TRAF5, MMGT1, GRK5, IGF2, POLG, SMAD7, NCOA2, NEURL1, ARNT2, PTK2, CYSLTR2, OR8K1, MUC21, UBE2Q2, RNF146, ITGB2, RBM39, SLC26A9, EDN1, GRHL2, RABEP1, RAB3IP, CNTN4, PPP2R5B, SFTPB, ADD1, GLUL, RETSAT, DENND1B, GCK, GPM6A, MAP3K15, RETN, PTK6, CBFA2T3, ACAN, TOP2A, MAP2K7, MYH3, EIF2AK4, WNT5A, CNNM2, PAX8, SARDH, TIE1, STK38, VSTM1, ZNF768, MACROH2A1, RRAS2, PRRX1, HLA-DRB3, RDH11, RARA, CCNT1, B3GAT2, IFIT5, BMPR1A, FAU, MRAP, LGI1, CDC26, SLC35B2, SOS1, KDELR3, IFNA21, FGG, FCGR1A, HSP90AA1, OR10J1, HM13, SCFD1, SLC22A7, P2RX4, SSTR2, HIF1A, LRRC4C, OR4C6, OR6A2, CXCL9, CLEC4D, ZNF92, TBL1Y, MYO1G, MAP1B, DAOA, PDE5A, NMRK1
Column: pone.0200003.s006.txt--Unnamed_883

Genes (155): IFNB1, H3C3, RHOV, RAC2, ELK1, IDO1, CXCR3, TAS2R5, MAN2B2, RAB26, CASP8, WNT3, CACNG8, NR2C2, PLOD3, CDKN1C, FYB1, IFNA14, SIRT1, SSTR3, HSPD1, SOX11, SMO, WRN, SLC11A2, PIKFYVE, BIRC3, CYP3A5, TIMP2, NECTIN2, CRADD, PYM1, BAX, HERC2, WNT11, NHERF4, CNIH2, SEC23IP, NT5C, RAB38, ATG16L1, EIF4E, XYLB, CRLF1, KHK, PDLIM2, TMEM132D, PSPC1, KLHL41, TAOK3, GGCT, ATP1B4, YPEL3, ALOXE3, TFB2M, KLF5, GSTA4, VAX1, SEH1L, DUOXA1, MLF1, RAPGEF2, NDUFC2, INPP5K, LILRB1, TBXAS1, AKAP7, ST13, KNDC1, WNK3, TEKT3, EPB41L3, KCNN4, FBXO4, ZNF516, PFN1, CD19, RFX4, PDCD10, SORL1, RLN1, IL12RB1, LGALS1, RGS20, FGFR2, WNT10B, FKBP10, PAQR6, PGAP6, CLN3, SCP2, ADAMTS13, UNC5C, TICAM1, NCOA3, GPR22, SUFU, FGF2, WNT9A, GPR143, SFT2D2, ASH1L, ARPC4, POLR3F, HHAT, PIK3R1, STK36, TNF, CENPE, CHUK, IDH3G, ALDH1A2, SLC16A9, CCL5, PRDX4, NR1I2, PURA, GNL3, LSM6, GNRH1, KCNJ4, RILPL2, ALDH1L2, NR4A3, PTGS2, BRCA2, ADRA1D, LRP8, MRPL40, PKN1, PTAFR, GCM1, TMEM88, RP2, OR4S2, RASGRP1, ATP1B2, SYVN1, GRIN2D, EZR, UNC13B, RBP4, AGTR2, WNK2, RICTOR, NDEL1, SUPT6H, SRPK2, ROBO2, CELSR3, SCD5, ENY2, ZNF322, EHD1, STX1B
Column: pone.0200003.s006.txt--Unnamed_884

Genes (155): C3AR1, TGFBR3, UBD, ALDOA, SAE1, IL6, CUL5, SEC14L1, PAX5, MTMR2, EP300, KIT, VPS4B, NFKB2, TAPBPL, MYLK4, RHOU, VAMP8, NCOA1, AIMP1, NEUROD2, CNTF, HOXA11, ING4, RBM22, USP45, NLGN1, PKD2L2, RER1, IL18R1, IL17RA, SMG6, OR52E1, CCL5, BCO2, TBXT, GARNL3, AP2A1, TLR7, TOMM20L, FOLR1, DDHD2, FKBP1A, PHAX, SASH1, POSTN, H1-3, ADRB3, TMIGD2, RP2, HLA-DOB, RAB3A, OTUB1, LTBR, MDFIC, EFNA4, ARHGAP12, NFAM1, HCAR2, TTC21B, SPI1, PPARG, CAPN2, PBK, CLDN4, ANOS1, ADCK1, TBX1, ACE, CYP24A1, KCNC4, PARP3, MYLIP, SRA1, NGFR, UBAP2L, NLRP6, AK5, SULT1A2, CERK, PAM16, NPFF, RPS29, YARS2, PPP1R9A, SH3TC2, CDCA5, ITCH, IREB2, SAAL1, MAPK3, STK26, RTCA, CAMK2B, HS3ST3B1, GM2A, SLC32A1, SLC22A16, PLA2G5, SPRED2, ACMSD, NOS3, FYN, NR3C1, SIRT2, RNF114, EPS8, TCF12, TMPRSS11A, CLU, BEX3, HBEGF, RPS6KB1, TLR3, SPINK2, FOXO4, PLA2G3, ATE1, TUB, RPRD1A, LRTOMT, HIF1AN, COG8, BECN1, RBL2, SGO2, CCR3, DAG1, OR5AP2, NOG, THBS1, CAMK2N2, LPAR3, FBXO5, PSAP, SPDYA, ADCY3, NOTCH1, TP63, APOBEC3G, GSDMC, F2R, SIRT1, EDN1, PAXIP1, FA2H, GK, UBE2A, COPS8, SERPING1, TRIP12, HDAC6, ICMT, FAM3B, DDN
Column: pone.0200003.s006.txt--Unnamed_885

Genes (150): PIK3R4, ITGA5, ATM, ALDH18A1, PPM1B, IL17RA, CAMSAP1, PSMD9, UNC119, CD300A, PSMB1, UROC1, NTRK3, HOXC4, PDGFRB, FUT4, DRD4, APOH, UBB, RAB3C, TTC19, PRDM12, LOXL2, AKR1C1, ADCY2, NACC2, NHLRC1, LDLRAP1, CASP3, HCFC1, KRTAP10-11, ENC1, ADCY5, UEVLD, UFD1, SKI, SLC1A5, CACUL1, TOMM7, FKBP4, LIAS, DHRS7C, ATG5, TTLL3, BNIP3L, RIT1, CCDC88A, SLC13A3, PEAK3, IZUMO2, KLHL17, MAPK9, RANBP2, ITM2B, HDAC5, TARBP2, PGLYRP2, IYD, DEGS1, NRXN3, SPOUT1, NUDT16, FGF9, SFTPD, HECW1, DNAH17, IDS, PSME1, CHMP3, TSC1, RAB11A, CCK, ADAM10, DAPK3, UHRF1, ARK2N, PTPRC, PDCL, H1-3, HMGB1, ZNF175, CRH, UBE4A, WNT7B, JUP, CD8B, ZNF268, KCNJ2, PDE8B, PNPLA2, SLC36A1, PDE9A, ARFGAP2, IL17F, SDC1, GABRB2, ATF1, ROR2, MAJIN, STRADB, FGFR3, DNAJB11, OR9K2, GAS2L2, DYNLL2, CACNB4, DNAJC3, MATN1, PKD2L1, ME1, WDR82, ADORA2A, CDK12, DHH, FBLN1, TUBB, JAK2, EPB41L3, SLC39A3, DEDD2, DAPK1, REG3A, FNIP1, CELSR3, TAC1, RAPGEF1, MTOR, IRAK1, NME7, PRMT5, CCL3L1, PI4KA, GABRB3, RCBTB2, NDUFB6, TRAPPC8, IL1A, COX8C, CDC73, EPCAM, FCN3, QTRT2, ACSL1, SOCS3, COLEC12, IL4R, KYAT3, NAALAD2, SYT16, HEXIM1
Column: pone.0200003.s006.txt--Unnamed_886

Genes (146): ATF6, MICALL2, GBP2, MAGEA2, ANXA7, HIPK2, AXL, TPH1, TAB2, ALDOB, ADGRG6, SMG8, DACT1, HOXC10, HCK, GAS2L2, SERPINB13, SBK1, ENAH, MX1, AP1S3, SLC25A3, AGAP6, OR4C3, CD9, FGF9, TGFB3, PSMD13, SCN2A, ATP2B3, PAK2, MYH10, MAP3K7CL, TNC, TLK2, WNT3A, DYNAP, FCN1, ZNRD2, IFT43, GSK3B, CTH, RPGRIP1L, PKN1, VEGFB, LRP6, SLC25A11, MBD2, ITGB1BP1, FBXO32, ZGPAT, NDUFAF2, CAPN1, ALDH1L1, GTF2A1, CD79A, ARFRP1, AKR1C1, MAP4K4, SLC8A3, FYN, ATM, SEMA4D, OSBPL7, BAP1, GPC6, SLC23A2, CCR6, ARHGAP26, ACSM5, PTCH2, GNAT2, STC2, GSK3A, PDCD5, HYOU1, CITED1, MYO16, MT1X, NOX5, CCPG1, SSTR4, SLPI, TCF7L2, H3C12, MAP2K5, ABI2, XPO6, DPP3, CHMP1A, SPG7, APOB, GPR52, FBXO44, PSEN1, MTCL2, STK4, RTP2, VDAC1, SEC61B, DPYD, CDK5R1, DQX1, TP63, LEPR, DAW1, FYB1, TTPA, DIS3L, KRT1, DCN, VIL1, APPL1, SPINK6, CDCA5, KDM5B, ACTG2, CSF3, ITGA8, DDI2, ABAT, OR10H1, RUNX3, CNIH1, PSMC6, POU5F1B, TRAF2, RBBP5, MPDZ, ANGPT2, CDK10, CRTC3, TAF1, SPHK1, NR2E3, FAM3C, CYP11B1, ACSM2A, STAT3, MRPL42, FER, PAF1, METRNL, CCL22, TNFRSF8, TNFRSF10D
Column: pone.0200003.s006.txt--Unnamed_887

Genes (151): TDRD6, KLF4, ASPH, CCDC59, WTAP, SDSL, PDGFRB, GDAP1, PIM2, GGT1, PTPN2, SLC38A3, TIMP3, CRTC3, SURF4, GBA1, STAR, FIGN, HEY2, SEC22B, RHOC, NRG2, MDM2, CD19, PDPK1, ACVR1B, MGAT3, PKN1, SLC35A1, CCL2, VPS4A, GNG13, GCG, MPO, ATP6AP1, STAT5A, TFAP2C, UCN, PSMD4, IFNA10, GOLGA2, NLRX1, FOXP1, NAIP, SNX6, DSCAM, MAPK11, RAB3A, CPT2, VEGFA, PSMD5, ATP5IF1, PROK2, ABI1, ANAPC7, SLC26A9, POU4F2, GRIA2, HSPB1, CTTNBP2NL, SMARCE1, VAV3, SLC25A42, CHGA, PLK1, LFNG, RPS6KA1, GRM5, ZMYND8, PPARA, ZNF503, TRAPPC10, EIF2AK2, TLR7, S1PR2, USP16, ARAP1, TNN, NTNG1, BMP6, BAZ1A, RAB3IP, OLR1, DUSP10, ARX, HMG20B, INPP5F, KCNJ10, NGFR, SLC12A6, KCNE3, KLHDC3, ZNF277, CASP3, ST8SIA5, ISL1, CATSPER2, TWSG1, PPT1, MPST, TAC4, ZNF16, HSD17B10, CFC1B, AQP1, OPRM1, CD3E, CPSF4, BRCA1, KERA, TMEFF2, FAM161A, MAP4K5, IFNG, OSBPL8, UQCRC1, MSL2, HOXB8, LYPLA2, PSMA2, S1PR4, MBTPS1, ARRB1, SLC4A7, KIF3B, C3AR1, PRKCB, PAX6, ANGPT1, PRICKLE2, LEO1, PAX3, TRIM25, GPT2, DIS3, TNFSF11, ENPP2, TBPL1, ADGRA2, ZNF71, SEMA3D, COLQ, DLX3, PDCL, PLK5, DCT, TAAR1, SIX1, HIP1, LDHB, MCRS1
Column: pone.0200003.s006.txt--Unnamed_888

Genes (152): CCL27, PTGS2, KIF9, CPE, LUM, PCDHGB1, HOXA7, FARS2, PRPF39, HMG20A, MRPL40, OTX2, PPP4C, RELB, POU3F1, VPS37D, MRE11, GC, TSSK6, SLC2A10, GRIA1, CCND3, COA3, GFRA1, ERRFI1, SIN3A, FASTK, PPP2R5B, JUN, LCT, ANAPC16, RIPK1, ACOT7, NUDC, CD28, CHFR, GATA3, CGA, STAB2, HSP90AA1, AGRN, CNNM4, TSC1, PIKFYVE, SSTR1, PDGFRA, PSME3, ZDHHC8, MEX3B, PDGFB, ENG, GABRA6, RAB6A, PRSS48, WDPCP, KRTAP23-1, LCN8, RTN4RL1, OR2T27, SOX10, SLC9B1, FIS1, ELP2, ZDHHC5, SSH2, USH2A, SLN, PRKCSH, CD3E, SCARA5, PFKFB3, OR13C2, SLC27A5, RETNLB, DNAJC10, REEP2, MAPK3, PPP1R27, OR12D3, HDAC6, RBM8A, SLC4A11, RGS11, FADS3, NCOA3, TNFSF11, VIPR1, FGF23, ZCCHC7, CRY1, PDYN, CHST3, TRPA1, ASPH, TCP11L1, DLAT, CUX1, DHX38, KCNG2, HAVCR2, LEP, LRFN4, PNMA3, SDAD1, CDK5, UGT2B11, TNFSF14, HDAC9, RBBP7, TNF, NPLOC4, CLDN7, FYB1, WASF1, NTMT1, TUT4, CAMK2N1, TAP2, RPS3, RUSC1, STOML2, JUP, AKAP6, POLDIP2, P3H2, PHPT1, TMEM38A, ABL1, VPS16, DEUP1, POU3F2, OPA1, NOTCH4, ADRA1A, GINS4, SNCA, MMD, DIAPH2, NLRP12, PKD2, TNFRSF18, PIN1, FGF19, FZD5, KCNQ3, NIPBL, DUX5, NAA15, SLC25A19, DYNLL1, MYBPC1, UBE4A
Column: pone.0200003.s006.txt--Unnamed_889

Paper: PMC6049916 (part 127 of 145)
